Gene lists read by software from the paper's tables and supplementary files (Rummagene). Names were converted to human gene symbols, whatever the organism studied; row order is not kept.

Genes (18): APC, CPS1, DAPK1, E2F1, GSTP1, HYCC1, IFI27, MLH1, MT-CO2, RASSF1, RB1, SEMA3B, SOCS1, TIMP3, TP53, TP73, WT1, ZMYND10
Column: v1.xml-Table_1-Gene

Paper: PMC4028619
